Source: Rummagene, which extracts columns of genes from supplementary tables. Genes are given as human symbols even where the study used another organism, and not in the table's order.

Genes (20): KRT6B, CEACAM5, GPRC5A, TACSTD2, KRT17, LAMC2, STAT3, MMP7, CEMIP, LCN2, SLC6A14, CDH3, COL11A1, ANO1, DUOX2, INHBA, MUC5B, SLC2A1, KLK10, CXCL3
Column: biomedicines-13-01611.nxml-Table_A1-Name

Paper: PMC12292489
